Paper: PMC7573583
Gene lists read by software from the paper's tables and supplementary files (Rummagene). Names were converted to human gene symbols, whatever the organism studied; row order is not kept.

Column: 41467_2020_18997_MOESM7_ESM.xlsx-4_CNVgenes_CorrPerGene_Pval_FDR-Unnamed_8
Caption: with n = 19 regions of the 22q11.2 FC signature (Fig. 6c, Supplementary Data **S4.2**)  Supplementary Data 4
Genes (56): AIFM3, ALDOA, ARVCF, ASPHD1, C22orf39, CDIPT, CLDN5, CLTCL1, COMT, CORO1A, CRKL, DCAF5, DGCR2, DGCR6L, DGCR8, DOC2A, FIMP1, GDPD3, GNB1L, HIRA, HIRIP3, INO80E, KCTD13, KIF22, KLHL22, LZTR1, MAPK3, MAZ, MED15, MRPL40, MVP, P2RX6, PAGR1, PI4KA, PPP4C, PRRT2, QPRT, RANBP1, RTN4R, SCARF2, SEZ6L2, SLC25A1, SLC7A4, SNAP29, SPN, TANGO2, TAOK2, TBX1, THAP7, TLCD3B, TMEM219, TRMT2A, TXNRD2, YPEL3, ZDHHC8, ZNF74
